Paper: PMC6461205
Gene lists read by software from the paper's tables and supplementary files (Rummagene). Names were converted to human gene symbols, whatever the organism studied; row order is not kept.

Column: v1.xml-Table_2-Gene_symbol
Genes (18): JAM2, MCAM, MUC5B, LAMA4, MUC1, TCF4, DSG3, TFF1, CLDN1, CLDN8, HNF4A, MAGI1, LAMC1, F2RL2, EMCN, RETNLB, OCLN, MEP1A

Column: v1.xml-Table_3-Gene_symbol
Genes (9): CLDN1, MUC5B, F2RL2, MUC4, CLDN8, CLDN18, MUC6, TFF1, MUC1
